Paper: PMC6985087
Gene lists read by software from the paper's tables and supplementary files (Rummagene). Names were converted to human gene symbols, whatever the organism studied; row order is not kept.

Column: 432_2019_Article_3078.nxml--Gene
Caption: = 0.02, MUC16 (P = 0.02) and DST (P = 0.02) (Fig. 4, Table **5**)  Differential gene expression in samples with fusion versus no fusionFOXP1MUC16DSTSMG1VPS13BEBF1ETV6RTATNCLUSP9XRNF213WWOXMALAT1MACF1THAP11XISTATXN3SPTAN1STAG3OGT
Genes (16): THAP11, DST, WWOX, MUC16, STAG3, USP9X, RNF213, SPTAN1, ATXN3, MACF1, SMG1, VPS13B, ETV6, EBF1, OGT, FOXP1
